Paper: PMC11401200
Gene lists read by software from the paper's tables and supplementary files (Rummagene). Names were converted to human gene symbols, whatever the organism studied; row order is not kept.

Column: mmc2.xlsx-Sheet1-Gene
Genes (2123): AACS AAGAB ABAT ABCB1 ABCB8 ABCC3 ABCD3 ABHD12 ABHD8 ABI2 ABI3 ABITRAM ABT1 ABTB3 ACAD11 ACAP3 ACAT2 ACD ACKR3 ACOT11 ACOT2 ACOT9 ACP5 ACRBP ACSM3 ACTA2 ACTG1 ACVR1B ACYP2 ADAM22 ADAM28 ADAMDEC1 ADAMTSL4 ADAP2 ADCK1 ADCK2 ADCY9 ADD3 ADGRB1 ADGRE1 ADIPOR2 ADPRHL1 ADPRS ADRB1 ADSS1 AEBP1 AEN AFAP1 AFDN AFF2 AFG2B AGAP3 AGAP4 AGER AGO3 AGPS AIFM3 AK3 AKAP7 AKAP9 AKR1B1 AKR1C1 AKT2 ALDH4A1 ALDOA ALG2 ALKBH5 AMDHD2 AMH AMN AMOT AMOTL1 ANGEL2 ANGPTL6 ANKRD11 ANKRD13B ANKRD18A ANKRD28 ANKRD42 ANO10 ANO8 ANP32B ANTKMT ANXA2 ANXA2R AOAH AOC1 APBA2 APBB1 APOC1 APOL4 APOO APP APTX AQP1 AQP3 AQR ARFGAP3 ARHGAP12 ARHGAP18 ARHGAP32 ARHGAP35 ARHGDIA ARHGEF10 ARHGEF18 ARHGEF19 ARHGEF40 ARHGEF5 ARID1B ARID5B ARL14EP ARL15 ARL17A ARL17B ARL2BP ARL3 ARLN ARMC2 ARMCX1 ARMCX2 ARMCX5 ARMCX6 ARMH1 ARMH3 ASCC1 ASCC2 ASGR2 ASNSD1 ASPH ASRGL1 ASTE1 ATAD1 ATAD3C ATP1A1 ATP1B3 ATP5F1C ATP5MK ATP6V1C1 ATP9A ATP9B ATPAF2 ATRIP ATRN ATXN7L3 AURKC AUTS2 AXIN1 B3GALNT1 B3GALNT2 B3GNT2 B3GNT5 B3GNT7 B3GNT9 BACE1 BACE2 BACH2 BAG2 BAHD1 BAIAP2 BAMBI BANK1 BARD1 BATF3 BAX BAZ1A BAZ2B BBOF1 BBS2 BCAS2 BCL11A BCL2 BCOR BEND4 BET1 BET1L BEX2 BEX3 BEX4 BHLHE41 BIK BLCAP BLMH BLNK BLOC1S4 BLOC1S6 BMERB1 BMP6 BMP8B BNIP3 BORCS5 BPNT2 BSCL2 BSPRY BTBD6 BTF3L4 BTLA BTN3A1 C10orf88 C12orf43 C12orf57 C16orf54 C19orf81 C1QA C1QTNF6 C1orf115 C1orf159 C1orf21 C1orf35 C2CD2L C8G C8orf88 C9orf78 CA2 CABLES2 CACFD1 CACNA2D3 CACNB1 CACNB4 CACTIN CALHM6 CALN1 CAMK1 CANT1 CAPG CAPZA2 CARD9 CASC3 CASK CASP5 CASS4 CAV1 CBFB CBLN3 CBR3 CCAR1 CCDC112 CCDC136 CCDC149 CCDC154 CCDC183 CCDC188 CCDC50 CCDC66 CCDC69 CCDC82 CCDC85B CCDC88A CCDC88C CCDC92 CCHCR1 CCL2 CCL28 CCN3 CCND1 CCND3 CCNG1 CCPG1 CCZ1B CD14 CD163 CD164 CD177 CD248 CD300E CD300LB CD40 CD48 CD58 CD70 CD84 CD86 CD93 CDA CDC123 CDC42BPB CDC42BPG CDC42EP3 CDC42EP4 CDC42SE2 CDC50A CDCP1 CDH26 CDIP1 CDK14 CDK20 CDK5 CDK5RAP2 CDKAL1 CDKL1 CDKN1C CDKN2AIP CDKN2C CDYL2 CEACAM19 CEACAM4 CEACAM6 CEBPA CEBPZ CELSR2 CEMIP2 CENPV CEP131 CEP135 CEP164 CEP70 CERK CERT1 CES1 CFH CFLAR CHADL CHCHD7 CHD7 CHFR CHIC1 CHLSN CHN2 CHPF CHRNA7 CHRNE CHST7 CHSY1 CHTOP CIBAR1 CIDEB CIITA CIPC CIRBP CLASP1 CLCC1 CLCN2 CLCN6 CLDN12 CLDN7 CLEC10A CLEC5A CLGN CLHC1 CLIC2 CLIP4 CLN5 CLPTM1L CMIP CMPK2 CMTM7 CNDP2 CNFN CNKSR1 CNN2 CNN3 CNNM3 CNOT11 CNTNAP1 COBLL1 COL11A2 COL23A1 COL5A1 COL6A2 COMMD1 COMMD3 COMTD1 COPB1 COPE COPRS COPS5 COPS6 COPS9 COQ7 COQ8B COX18 COX6C COX7A2 CPA3 CPEB2 CPNE5 CPSF7 CPVL CR1 CREB5 CREG1 CRIM1 CRIPT CRISP3 CRISPLD1 CRLF2 CRY1 CRYBG1 CSF1 CSF1R CSF2RA CSGALNACT1 CSNK1G1 CSNK1G3 CST3 CSTF2T CTDSP1 CTDSPL CTF1 CTH CTIF CTNNA1 CTNNBL1 CTNND1 CTSA CTSB CTSC CTSD CTSK CUL1 CWF19L2 CXCL10 CXCL16 CXCL3 CXCR4 CXCR5 CXorf38 CYB5D1 CYBB CYP27A1 CYP2D6 CYP2R1 CYP2S1 CYP2U1 CYP4V2 CYP51A1 CYRIA CYSLTR2 CYTH2 CYTH4 DACT1 DAGLA DBN1 DCAF10 DCBLD1 DCBLD2 DCHS1 DCLRE1A DCP2 DCPS DCTN5 DCUN1D2 DCUN1D4 DDO DDT DDTL DDX11 DDX19A DDX28 DDX41 DDX49 DDX5 DDX50 DDX56 DECR1 DEFA1B DEK DENND1C DENND4C DEPDC5 DEPDC7 DERL3 DESI1 DGAT1 DGKD DGKH DGUOK DHRS4 DHRS7 DHTKD1 DIAPH1 DIP2A DIPK2A DLC1 DLD DLGAP4 DMC1 DMTF1 DMXL1 DNAH1 DNAH14 DNAJA1 DNAJA2 DNAJC1 DNAJC15 DNAJC19 DNAJC24 DNAJC30 DNM1 DOCK1 DOCK7 DOK4 DOLK DPEP3 DPF2 DPY19L3 DPYD DPYSL3 DRAM1 DRC2 DRC8 DRICH1 DSC2 DSE DST DTD1 DTX3 DUSP16 DUSP6 DUSP7 DVL1 DYNC2I1 DYNLL2 DYNLT3 DYNLT5 DYSF E2F1 E2F4 EBP ECHDC3 EDA2R EDEM2 EEF1A2 EFCC1 EFEMP2 EFNA4 EFNB1 EGLN1 EGR1 EHD4 EID2B EID3 EIF2S2 EIF3A EIF3C EIF3G EIF3K EIF4A2 EIF4E3 EIF4G3 ELF1 ELK1 ELMOD2 ELOA ELOVL6 EMILIN2 ENDOD1 ENG ENPP2 EPB41L3 EPB41L5 EPHB4 EPHB6 EPHX1 EPS15 EPS8 EPS8L1 EPX ERAP1 ERBIN ERC1 ERCC3 ERGIC1 ERI1 ERLN ETFRF1 ETHE1 ETV5 EVA1C EVPL EXD2 EXOC6 EXOC6B EXOSC4 EXOSC8 EYA3 F13A1 FABP5 FAM120A FAM124B FAM131B FAM135A FAM156B FAM162A FAM169A FAM193A FAM217B FAM219A FAM221A FAM234B FAM24B FAM32A FAM3C FAM43A FAM78A FAM89A FAM8A1 FARS2 FBLN5 FBN2 FBXL13 FBXL4 FBXO10 FBXO21 FBXO38 FBXO5 FBXW11 FBXW2 FBXW4 FCER2 FCGR2B FCGRT FCHO2 FCHSD1 FERRY3 FEZ2 FGD4 FGD6 FHIP1B FHOD1 FITM1 FKBP11 FKBP14 FKBP1B FKBP2 FKBP9 FLACC1 FLVCR2 FLYWCH1 FMN1 FMNL3 FNBP1L FNDC10 FNIP2 FNTA FOLR2 FOS FRMD3 FRMD4B FRMD8 FRYL FSTL1 FSTL3 FTCDNL1 FTL FUCA1 FUOM FUZ FXYD6 FYCO1 FYTTD1 FZD1 FZD6 FZD7 GAB1 GABBR1 GADD45G GAL3ST4 GALC GALNT11 GALNT14 GALNT6 GAREM2 GARS1 GAS6 GASK1B GATM GBP3 GCC2 GDF11 GEMIN4 GFI1B GFM2 GFUS GGA3 GGACT GGT5 GHRL GIGYF2 GIPR GIT1 GJC2 GLB1L GLIPR1 GLMP GLRX3 GLUL GMCL1 GNA12 GNAQ GNAS GNB3 GNB4 GNGT2 GNPDA1 GNPDA2 GOLGA1 GOLGA8A GOLGA8J GOLGA8K GOLGA8Q GOLM1 GP9 GPBP1 GPHN GPHRB GPR137 GPR146 GPR153 GPRASP2 GPRASP3 GPSM2 GPX4 GRAMD1B GRAMD4 GRAP GRAPL GRK4 GRSF1 GSDMD GSK3B GSS GSTM1 GSTM2 GSTM3 GSTP1 GTF2H2C GTF2IRD2 GTF3C2 GTPBP8 GTSF1 GUF1 GXYLT1 GYG2 GYPC GZMA H1-4 H1-5 H2AC25 H2AC6 H3C13 H4C16 H4C8 H6PD HAAO HACE1 HACL2 HBB HCAR2 HCAR3 HCFC1R1 HCST HDAC5 HDAC9 HDDC2 HDGFL3 HDHD3 HEATR6 HEBP2 HECTD2 HELZ HERC3 HERC5 HES1 HEXIM1 HIPK1 HIPK2 HLA-DMA HLA-DMB HLA-DOA HLA-DOB HLA-DPB1 HLA-DQA1 HLA-DQA2 HLA-DQB1 HLA-DQB2 HLA-DRA HLA-DRB1 HLA-DRB5 HLX HMG20B HMGCR HMGCS1 HMOX1 HNMT HNRNPC HNRNPCL1 HNRNPDL HNRNPH1 HNRNPLL HNRNPUL2 HOMER2 HOXA1 HPGDS HS3ST3B1 HSBP1L1 HSCB HSD17B13 HSF5 HSPA13 HSPA1L HSPA2 HSPA4 HTR1F HTRA3 HUS1 HYAL3 IAH1 ICA1 IDH3B IDH3G IDUA IFFO1 IFI44 IFI44L IFI6 IFIH1 IFT57 IFT88 IFTAP IGF1R IGF2BP2 IGF2R IGFBP4 IGHMBP2 IGSF10 IGSF8 IL10RA IL12A IL12RB2 IL17RE IL18 IL18BP IL18R1 IL1R1 IL20RB IL2RA IL33R IL3RA IL4R IL6ST ILDR2 IMPA1 IMPA2 INAFM1 INAFM2 ING1 INPP1 INPP5A INSL3 INTS1 INTS10 INTS2 IQSEC2 IRAK1 IRAK4 IRF1 IRF4 IRS2 ISCA2 ISG15 ISG20L2 ITGA2B ITGAL ITGAV ITGB4 ITGB5 ITSN1 IVNS1ABP JAK3 JCHAIN JDP2 JHY JMJD1C JMJD7 JMY JOSD2 JPT1 JSRP1 KANSL1 KATNIP KBTBD6 KBTBD7 KCNAB2 KCNC3 KCND1 KCNG2 KCNMB4 KCTD13 KDM4B KDM4C KDM5D KIF16B KIF26A KIF26B KIF27 KIF3C KIFAP3 KLC2 KLF16 KLF2 KLF4 KLF6 KLF8 KLHDC10 KLHDC7B KLHL20 KLRF1 KMT2A KMT5B KMT5C KRIT1 KRT73 KSR1 KXD1 LAMA5 LAMB2 LAMC1 LAMTOR3 LAPTM5 LARP1B LAT2 LAX1 LBH LBR LCA5 LCMT1 LDLRAD4 LDOC1 LENG1 LGALS12 LGALS2 LGALS3 LGALS3BP LGR4 LHFPL2 LHFPL6 LILRA1 LILRB1 LILRB2 LILRB4 LIMD2 LIN54 LIN7A LINS1 LIPT1 LLGL2 LMBR1 LMO7 LMTK3 LNPK LOXHD1 LOXL2 LPAR1 LPAR6 LPCAT2 LPIN1 LPL LRIG1 LRP1 LRP11 LRP6 LRP8 LRR1 LRRC3 LRRC37A LRRC37A2 LRRC37A3 LRRC4 LRRC42 LRRC58 LRRC75A LRRC8C LRRFIP1 LRRK1 LRWD1 LSG1 LSM1 LSM14B LTBP1 LTF LTN1 LURAP1 LY6G5C LY75 LY86 LYRM1 LYSMD2 LYSMD4 LZTR1 MAFB MAGEF1 MAMDC4 MAML2 MAN1A1 MAN1B1 MAN2B1 MAP1A MAP3K13 MAP3K20 MAP3K7CL MAP3K8 MAP4K2 MAP7D3 MAPK14 MAPRE1 MARCHF1 MARCHF9 MARCO MARF1 MARS2 MATCAP1 MBNL2 MBOAT1 MBOAT2 MBOAT7 MBTPS1 MCCC1 MCEMP1 MCM3AP MCM6 MCRIP2 MCRS1 MCTP2 MCTS1 MDFIC MDGA1 ME1 MED13 MED13L MED18 MED22 MED24 MED27 MED4 MED7 MERTK METTL16 MEX3A MFF MFGE8 MFHAS1 MFSD12 MGAT5 MGLL MGMT MGST1 MICAL1 MICALL1 MICU3 MIER2 MILR1 MIMS2 MINDY2 MINPP1 MIOS MISP3 MLF1 MLLT10 MLLT3 MLNR MLXIP MMEL1 MMP15 MMP19 MMP24OS MOB2 MORC3 MPC1 MPHOSPH6 MPND MPP7 MPV17L MREG MRGBP MROH1 MRPL11 MRPL16 MRPL21 MRPL23 MRPL32 MRPL39 MRPL40 MRPL43 MRPL9 MRRF MRTFA MS4A2 MSC MSH3 MSMO1 MSR1 MSS51 MTA2 MTA3 MTARC2 MTERF1 MTFMT MTFP1 MTIF2 MTMR2 MTMR4 MTMR8 MTMR9 MTPN MTRF1 MTRR MTSS1 MTURN MTX3 MVB12B MVK MXRA7 MYADM MYCBPAP MYDGF MYEF2 MYH10 MYL9 MYLK MYO1B MYO1D MYO7A MYOM1 MYSM1 MZB1 MZT2B NAA80 NAAA NAALADL1 NADK2 NADSYN1 NAGLU NANP NANS NAPSA NAXD NBEA NBPF1 NCALD NCAM1 NCOA2 NCOA3 NDE1 NDN NDOR1 NDRG1 NDRG2 NDUFA12 NDUFA3 NDUFAF7 NDUFB10 NDUFB4 NDUFC2 NDUFS4 NDUFS5 NEB NECAB3 NECTIN1 NECTIN2 NEDD4L NEGR1 NEIL2 NENF NEO1 NEURL1 NFATC1 NFATC2IP NFATC3 NFE2L3 NFIA NFKBIL1 NFRKB NFXL1 NFYA NFYB NGRN NHERF1 NHLRC3 NHSL2 NHSL3 NIBAN2 NIBAN3 NINJ2 NIPA1 NIPBL NIPSNAP2 NKAP NKG7 NLGN2 NLRP2 NME2 NME8 NMUR1 NOL3 NOL4L NOL7 NONO NPAS1 NPC2 NPHP3 NPIPA1 NPIPA5 NPIPA6 NPIPB11 NPIPB15 NPIPB2 NPLOC4 NPM2 NPTXR NR1D1 NR3C2 NRARP NRROS NRSN2 NRXN2 NSA2 NSD3 NSFL1C NSMCE2 NSMCE4A NSRP1 NT5DC3 NTAQ1 NTNG2 NTSR1 NUBP1 NUMBL NUP35 NUP88 OAF OAS3 OAT ODAD1 ODC1 OFD1 OGG1 OLFM4 OLIG1 ORAI2 ORC3 ORMDL1 OSBPL1A OSBPL3 OSBPL5 OSCAR OSCP1 OSGIN1 OTULINL OXR1 P2RX7 P2RY14 P2RY2 P4HA1 P4HTM PABIR1 PABIR2 PABPC1L PAF1 PAIP2 PAIP2B PALM PAM PAN3 PANX1 PARP11 PARP16 PARVG PATJ PAX8 PBDC1 PBX3 PC PCBD1 PCBP1 PCBP3 PCCA PCDHGB2 PCK2 PCNX1 PCNX2 PCOLCE PCOLCE2 PDCD5 PDE3B PDE9A PDGFC PDGFD PDGFRB PDPK1 PDPR PDS5B PDXK PDXP PDZD8 PEAK1 PELI2 PELO PER3 PEX11B PEX14 PEX19 PEX5 PEX6 PFDN1 PFKL PFKM PGAM5 PGAP1 PGAP6 PGRMC2 PHACTR2 PHACTR4 PHAF1 PHETA1 PHF6 PHIP PHKA2 PHLDB3 PHYH PIAS2 PID1 PIDD1 PIGC PIK3C3 PIK3CB PIK3R5 PIM1 PINLYP PIR PITPNM2 PITRM1 PKD1 PKIA PKIB PKNOX1 PLA2G6 PLA2G7 PLAC8L1 PLAU PLBD2 PLCB1 PLCL1 PLD4 PLEKHA4 PLEKHA8 PLEKHF1 PLEKHG2 PLEKHG3 PLEKHG4 PLEKHH3 PLGLB1 PLGRKT PLK2 PLPP1 PLXDC2 PLXNA2 PML PNOC PNPLA6 PNRC1 PNRC2 POLDIP3 POLM POLR1D POLR2I POLR2M PON2 PPA1 PPARGC1B PPIA PPIB PPID PPIL3 PPM1B PPP1R14B PPP1R16A PPP1R7 PPP2R5A PPP2R5E PPP3R1 PQBP1 PRAF2 PRCP PRDM15 PRDM4 PRDM8 PRG3 PRKCB PRKCE PRKCH PRKD3 PRKX PRMT2IP PRNP PROCR PROK2 PROS1 PRPF39 PRR14L PRSS21 PRUNE2 PSD3 PSMA2 PSMB6 PSMC4 PSMD4 PSMG3 PSPC1 PTBP3 PTGDR PTGER2 PTGER4 PTGES2 PTGES3L PTGFRN PTGR3 PTGS1 PTH2R PTK2 PTK2B PTPN12 PTPRE PTPRM PTPRS PTRHD1 PURA PVR PWP2 PWWP2A PXMP4 PXYLP1 PYGB QSER1 RAB11A RAB11FIP3 RAB21 RAB22A RAB27A RAB27B RAB33A RAB34 RAB38 RAB3GAP1 RAB3GAP2 RAB40C RAB4A RAB7A RAB9A RABGAP1L RABL3 RAD1 RALGAPA1 RALGAPB RALGPS1 RALGPS2 RALY RAMP1 RANBP10 RAP1B RAP2B RAPGEF6 RASGEF1A RASL10A RASL11A RAVER1 RBAK RBKS RBM17 RBM18 RBMX RCAN1 RCAN3 RCBTB1 RCN3 RDH13 RDH5 RENBP REPS2 RET RETREG1 RETREG2 REV1 REX1BD RFLNB RFNG RFTN1 RFX5 RFX8 RGP1 RGPD8 RGS1 RHNO1 RHOBTB3 RHOF RHOU RHPN1 RIC8A RIMKLB RIN1 RIOX2 RNASE1 RNASET2 RNF114 RNF121 RNF139 RNF187 RNF208 RNF213 RNF215 RNF217 RNF227 ROCK1 RPL19 RPL6 RPL9 RPLP1 RPP14 RPS11 RPS12 RPS28 RPS4Y1 RPS6KA5 RPS6KL1 RRAGA RRAS2 RRP7A RSAD2 RSKR RUBCNL RUFY3 RUNX1 RUNX2 RUSC1 RYBP S100A9 S100Z S1PR1 S1PR3 SACK1G SAFB SAFB2 SAMD11 SAMTOR SAP30L SARDH SARS2 SASH3 SAV1 SAYSD1 SCAF11 SCAMP4 SCARB2 SCD SCD5 SCFD1 SCFD2 SCGB3A1 SCHIP1 SCN1B SCNN1D SCRN1 SDCBP SDF2L1 SEC22A SEC61A2 SELENOM SELENOT SEMA4D SEMA4F SEMA6C SENP2 SENP3 SENP6 SEPTIN5 SEPTIN7 SERAC1 SERGEF SERPINB1 SERPINB6 SERPINE2 SERPINI1 SESN3 SETD2 SETD7 SETD9 SF3A1 SF3B4 SFMBT2 SFN SFSWAP SFXN5 SGMS1 SGPL1 SGPP1 SH2D1A SH3BGRL2 SH3BP1 SH3BP4 SH3BP5 SH3GL1 SH3TC1 SHLD2 SIGLEC1 SIGLEC10 SIGLEC12 SIGLEC16 SIK3 SIMC1 SIN3B SIRAL2 SIX5 SKIDA1 SLAIN1 SLC10A3 SLC12A2 SLC12A7 SLC16A7 SLC16A9 SLC17A5 SLC18A2 SLC19A2 SLC22A15 SLC24A3 SLC25A25 SLC25A30 SLC25A42 SLC25A6 SLC26A6 SLC27A4 SLC28A3 SLC2A4RG SLC2A5 SLC2A8 SLC35A3 SLC35D1 SLC35D4 SLC35F2 SLC36A4 SLC38A1 SLC38A7 SLC39A13 SLC39A4 SLC39A6 SLC49A3 SLC4A2 SLC60A2 SLC61A1 SLC7A6 SLC7A6OS SLC7A7 SLC7A8 SLFN11 SLFN12 SLFN13 SLITRK4 SLTM SMAD1 SMAD2 SMAD5 SMAD6 SMAD7 SMAP1 SMARCD2 SMC3 SMC4 SMIM10 SMIM15 SMIM8 SMKR1 SMO SMPD2 SMPD3 SMPDL3A SMU1 SMYD2 SNAPC1 SNAPC5 SNX12 SNX16 SNX25 SNX29 SNX32 SNX4 SNX6 SNX8 SOCS1 SOCS2 SOCS4 SOX13 SOX15 SOX18 SP1 SP140 SP140L SP4 SPAST SPATA20 SPATC1L SPICE1 SPIN4 SPINK2 SPINT1 SPIRE1 SPP1 SPPL3 SPRED1 SPRING1 SPRY1 SPRY2 SPTAN1 SPTLC3 SRF SRI SRP14 SRRT SRSF10 SS18L2 SSB SSH2 SSU72 ST14 ST3GAL5 ST7 ST7L ST8SIA4 STAC3 STAG1 STAG2 STAG3 STARD10 STARD3NL STARD8 STAT1 STEAP3 STIM1 STK39 STON1 STON2 STRN STX3 STX8 STYXL1 SUCLG2 SUDS3 SULF2 SULT1A1 SULT1C4 SUMO2 SUN1 SUPT4H1 SURF1 SUSD1 SUSD3 SUZ12 SV2A SWAP70 SWI5 SYCP2 SYNGR1 SYPL1 SYTL1 SYVN1 TACO1 TAF1C TAF6 TAF6L TAGAP TAGLN TARS3 TAS1R3 TAS2R20 TATDN2 TAX1BP1 TAX1BP3 TBC1D16 TBC1D17 TBC1D20 TBC1D22B TBC1D8 TBCB TBP TBXAS1 TCEAL3 TCEAL4 TCEANC TCF12 TCF4 TCFL5 TCN2 TDRD3 TDRD9 TEFM TESC TESK1 TET2 TEX261 TGFB1I1 TGFBR1 TGM1 TGM2 THAP2 THAP4 THAP9 THBS1 THBS3 THBS4 THEM4 THG1L THOC3 THOC5 THRA TIMM10B TIMM23B TIMP3 TIPE1 TLCD3A TLK1 TM2D2 TM2D3 TM4SF1 TMA7B TMC6 TMED8 TMEM106B TMEM11 TMEM121 TMEM131L TMEM135 TMEM150B TMEM160 TMEM164 TMEM167A TMEM176A TMEM176B TMEM185B TMEM238 TMEM256 TMEM263 TMEM273 TMEM38B TMEM51 TMEM52B TMEM64 TMEM86A TMEM8B TMEM91 TMF1 TMOD2 TMPRSS9 TMSB4X TMTC2 TMTC3 TNF TNFRSF10A TNFRSF10B TNFRSF11A TNFRSF14 TNFRSF21 TNFRSF9 TNFSF8 TNNC2 TNNI2 TNPO1 TNRC6C TNS1 TOGARAM2 TOM1L2 TOMM22 TOP1MT TOP3B TOX4 TP53I3 TP53RK TPD52 TPPP TPST1 TRAF1 TRAF3 TRAK1 TRAK2 TRAM2 TRAPPC2B TRAPPC5 TRAPPC9 TRIM16 TRIM33 TRIM41 TRIM46 TRIM47 TRIM71 TRIM8 TRIO TRIOBP TRIP10 TRIT1 TRMT10C TRMT2B TRMT5 TRMT6 TRO TRRAP TSEN34 TSKS TSNARE1 TSPAN14 TSPAN18 TSPAN4 TSPYL1 TSPYL5 TSTD1 TTBK2 TTC12 TTC14 TTC21B TTC23 TTC28 TTC31 TTC8 TTC9 TTI2 TTN TTPAL TTYH2 TUBA4A TUBG2 TUBGCP2 TUBGCP3 TULP3 TULP4 TUSC1 TUSC2 TVP23C TXNL4B UBALD1 UBB UBE2A UBE2I UBE2M UBE2S UBOX5 UBP1 UBR3 UBXN1 UBXN10 UBXN4 UCP2 UGGT2 UGT3A2 UHMK1 ULBP3 ULK2 UNC13B UNC50 UQCC1 UQCC4 UQCC5 URGCP USF2 USP1 USP21 USP25 USP31 USP34 USP43 USP45 USP46 USP53 UTF1 UTP14A UTY VAMP3 VAMP7 VARS2 VAV2 VDAC1 VEGFA VENTX VEZF1 VHL VMO1 VPS11 VPS13A VPS13B VPS16 VPS54 VRK2 VSIG10L VSIG4 VTI1B VWA8 WAPL WASHC1 WASHC2A WDR74 WEE1 WIPI1 WNK1 WWC2 WWC3 XPC XPNPEP3 XRCC6 XRRA1 XXYLT1 YBX3 YES1 YJU2B YME1L1 YRDC YTHDF1 ZBED6 ZBTB22 ZBTB3 ZBTB40 ZBTB42 ZBTB44 ZC3H18 ZCCHC10 ZCCHC24 ZCWPW1 ZEB1 ZEB2 ZFAND2B ZFAND3 ZFAND5 ZFAT ZFC3H1 ZFHX3 ZFP28 ZFP3 ZFP30 ZFP36L2 ZFP69B ZFP82 ZFR ZFTA ZFTRAF1 ZFY ZFYVE19 ZFYVE26 ZFYVE28 ZFYVE9 ZMIZ2 ZNF100 ZNF106 ZNF124 ZNF135 ZNF142 ZNF154 ZNF160 ZNF174 ZNF184 ZNF197 ZNF211 ZNF232 ZNF253 ZNF256 ZNF257 ZNF266 ZNF274 ZNF275 ZNF286A ZNF324 ZNF33A ZNF347 ZNF384 ZNF385A ZNF391 ZNF398 ZNF418 ZNF43 ZNF439 ZNF441 ZNF442 ZNF444 ZNF468 ZNF469 ZNF486 ZNF501 ZNF502 ZNF506 ZNF513 ZNF516 ZNF517 ZNF518B ZNF525 ZNF555 ZNF568 ZNF569 ZNF57 ZNF589 ZNF600 ZNF619 ZNF624 ZNF667 ZNF677 ZNF682 ZNF688 ZNF689 ZNF704 ZNF706 ZNF711 ZNF714 ZNF717 ZNF718 ZNF721 ZNF75A ZNF770 ZNF773 ZNF827 ZNF841 ZNF844 ZNF845 ZNF846 ZNF850 ZNF875 ZNF880 ZNF90 ZNF91 ZSCAN12 ZSWIM8 ZYG11B ZZEF1

Column: mmc2.xlsx-Sheet1-Symbol
Genes (2148): AACS AAGAB AATF ABAT ABCB1 ABCB8 ABCC3 ABCD3 ABHD12 ABHD8 ABI2 ABI3 ABITRAM ABT1 ABTB3 ACAD11 ACAP3 ACAT2 ACD ACKR3 ACOT11 ACOT2 ACOT9 ACP5 ACRBP ACSM3 ACTA2 ACTG1 ACVR1B ACYP2 ADAM22 ADAM28 ADAMDEC1 ADAMTSL4 ADAP2 ADCK1 ADCK2 ADCY9 ADD3 ADGRB1 ADGRE1 ADIPOR2 ADPRHL1 ADPRS ADRB1 ADSS1 AEBP1 AEN AFAP1 AFDN AFF2 AFG2B AGAP3 AGAP4 AGAP9 AGER AGO3 AGPS AIFM3 AK3 AKAP7 AKAP9 AKR1B1 AKR1C1 AKT2 ALDH4A1 ALDOA ALG2 ALKBH5 AMDHD2 AMH AMN AMOT AMOTL1 ANGEL2 ANGPTL6 ANKRD11 ANKRD13B ANKRD18A ANKRD28 ANKRD42 ANO10 ANO8 ANP32B ANTKMT ANXA2 ANXA2R AOAH AOC1 APBA2 APBB1 APOC1 APOL4 APOO APP APTX AQP1 AQP3 AQR ARFGAP3 ARHGAP12 ARHGAP18 ARHGAP32 ARHGAP35 ARHGDIA ARHGEF10 ARHGEF18 ARHGEF19 ARHGEF40 ARHGEF5 ARID1B ARID5B ARL14EP ARL15 ARL17A ARL17B ARL2BP ARL3 ARLN ARMC2 ARMCX1 ARMCX2 ARMCX5 ARMCX6 ARMH1 ARMH3 ASCC1 ASCC2 ASGR2 ASNSD1 ASPH ASRGL1 ASTE1 ATAD1 ATAD3C ATP1A1 ATP1B3 ATP5F1C ATP5MK ATP6V1C1 ATP9A ATP9B ATPAF2 ATRIP ATRN ATXN7L3 AURKC AUTS2 AXIN1 B3GALNT1 B3GALNT2 B3GNT2 B3GNT5 B3GNT7 B3GNT9 BACE1 BACE2 BACH2 BAG2 BAHD1 BAIAP2 BAMBI BANK1 BARD1 BATF3 BAX BAZ1A BAZ2B BBOF1 BBS2 BCAS2 BCL11A BCL2 BCOR BEND4 BET1 BET1L BEX2 BEX3 BEX4 BHLHE41 BIK BLCAP BLMH BLNK BLOC1S4 BLOC1S6 BMERB1 BMP6 BMP8B BNIP3 BORCS5 BPNT2 BSCL2 BSPRY BTBD6 BTF3L4 BTLA BTN3A1 C10orf88 C12orf43 C12orf57 C16orf54 C19orf81 C1QA C1QTNF6 C1orf115 C1orf159 C1orf21 C1orf35 C2CD2L C8G C8orf88 C9orf78 CA2 CABIN1 CABLES2 CACFD1 CACNA2D3 CACNB1 CACNB4 CACTIN CALHM6 CALN1 CAMK1 CANT1 CAPG CAPZA2 CARD9 CASC3 CASK CASP5 CASS4 CASTOR2 CAV1 CBFB CBLN3 CBR3 CCAR1 CCDC112 CCDC136 CCDC149 CCDC154 CCDC183 CCDC50 CCDC66 CCDC69 CCDC82 CCDC85B CCDC88A CCDC88C CCDC92 CCHCR1 CCL2 CCL28 CCL3 CCL3L1 CCL4L1 CCND1 CCND3 CCNG1 CCPG1 CCZ1B CD14 CD163 CD164 CD177 CD248 CD300E CD300LB CD40 CD48 CD58 CD70 CD84 CD86 CD93 CDA CDC123 CDC42BPB CDC42BPG CDC42EP3 CDC42EP4 CDC42SE2 CDC50A CDCP1 CDH26 CDIP1 CDK14 CDK20 CDK5 CDK5RAP2 CDKAL1 CDKL1 CDKN1C CDKN2AIP CDKN2C CDYL2 CEACAM19 CEACAM4 CEACAM6 CEBPA CEBPZ CELSR2 CEMIP2 CENPV CEP135 CEP164 CEP70 CERK CERT1 CES1 CFH CFLAR CHADL CHCHD7 CHD7 CHFR CHIC1 CHLSN CHN2 CHPF CHRNA7 CHRNE CHST7 CHSY1 CHTOP CIBAR1 CIDEB CIITA CIPC CIRBP CLASP1 CLCC1 CLCN2 CLCN6 CLDN12 CLDN7 CLEC10A CLEC5A CLGN CLHC1 CLIC2 CLIP4 CLN5 CLPTM1L CMIP CMPK2 CMTM7 CNDP2 CNFN CNKSR1 CNN2 CNN3 CNNM3 CNOT11 CNTNAP1 COBLL1 COL11A2 COL23A1 COL5A1 COL6A2 COMMD1 COMMD3 COMTD1 COPB1 COPE COPRS COPS5 COPS6 COPS9 COQ7 COQ8B COX18 COX6C COX7A2 CPA3 CPEB2 CPNE5 CPSF7 CPVL CR1 CREB5 CREG1 CRIM1 CRIPT CRISP3 CRISPLD1 CRLF2 CRY1 CSF1 CSF1R CSF2RA CSGALNACT1 CSNK1G1 CSNK1G3 CST3 CSTF2T CTDSP1 CTDSPL CTF1 CTH CTIF CTNNA1 CTNNBL1 CTNND1 CTSA CTSB CTSC CTSD CTSK CUL1 CWF19L2 CXCL10 CXCL16 CXCL3 CXCR4 CXCR5 CXorf38 CYB5D1 CYBB CYP27A1 CYP2D6 CYP2R1 CYP2S1 CYP2U1 CYP4V2 CYP51A1 CYRIA CYSLTR2 CYTH2 CYTH4 DACH1 DACT1 DAGLA DBN1 DCAF10 DCBLD1 DCBLD2 DCHS1 DCLRE1A DCP2 DCPS DCTN5 DCUN1D2 DCUN1D4 DDO DDT DDTL DDX11 DDX19A DDX28 DDX41 DDX49 DDX5 DDX50 DDX56 DECR1 DEFA1B DEK DENND1C DENND4C DEPDC5 DEPDC7 DERL3 DESI1 DGAT1 DGKD DGKH DGUOK DHRS4 DHRS7 DHTKD1 DIAPH1 DIP2A DIPK2A DLC1 DLD DLGAP4 DMC1 DMTF1 DMXL1 DNAH1 DNAH14 DNAJA1 DNAJA2 DNAJC1 DNAJC15 DNAJC19 DNAJC24 DNAJC30 DNM1 DOCK1 DOCK7 DOK4 DOLK DPEP3 DPF2 DPY19L3 DPYD DPYSL3 DRAM1 DRC2 DRC8 DRICH1 DSC2 DSE DST DTD1 DTX3 DUSP16 DUSP6 DUSP7 DVL1 DYNC2I1 DYNLL2 DYNLT3 DYNLT5 DYSF E2F1 E2F4 EBP ECHDC3 EDA2R EDEM2 EEF1A2 EFCC1 EFEMP2 EFNA4 EFNB1 EGLN1 EGR1 EHD4 EID2B EID3 EIF2S2 EIF3A EIF3C EIF3G EIF3K EIF4A2 EIF4E3 EIF4G3 ELF1 ELK1 ELMOD2 ELOA ELOVL6 EMILIN2 ENDOD1 ENG ENPP2 EPB41L3 EPB41L5 EPHB4 EPHB6 EPHX1 EPS15 EPS8 EPS8L1 EPX ERAP1 ERBIN ERC1 ERCC3 ERGIC1 ERI1 ERLN ETFRF1 ETHE1 ETV5 EVA1C EVPL EXD2 EXOC6 EXOC6B EXOSC4 EXOSC8 EYA3 F13A1 F8A1 FABP5 FAM120A FAM124B FAM131B FAM135A FAM156B FAM162A FAM169A FAM193A FAM217B FAM219A FAM221A FAM234B FAM24B FAM32A FAM3C FAM43A FAM78A FAM89A FAM8A1 FARS2 FBLN5 FBN2 FBXL13 FBXL4 FBXO10 FBXO21 FBXO38 FBXO5 FBXW11 FBXW2 FBXW4 FCER2 FCGR2B FCGRT FCHO2 FCHSD1 FERRY3 FEZ2 FGD4 FGD6 FHIP1B FHOD1 FITM1 FKBP11 FKBP14 FKBP1B FKBP2 FKBP9 FLACC1 FLVCR2 FLYWCH1 FMN1 FMNL3 FNBP1L FNDC10 FNIP2 FNTA FOLR2 FOS FRMD3 FRMD4B FRMD8 FRYL FSTL1 FSTL3 FTCDNL1 FTL FUCA1 FUOM FUZ FXYD6 FYCO1 FYTTD1 FZD1 FZD6 FZD7 GAB1 GABBR1 GADD45G GAL3ST4 GALC GALNT11 GALNT14 GALNT6 GAREM2 GAS6 GASK1B GATM GBP3 GCC2 GDF11 GEMIN4 GFI1B GFM2 GFUS GGA3 GGACT GGT5 GHRL GIGYF2 GIPR GIT1 GJC2 GLB1L GLIPR1 GLMP GLRX3 GLUL GMCL1 GNA12 GNAQ GNAS GNB3 GNB4 GNGT2 GNPDA1 GNPDA2 GOLGA1 GOLGA8A GOLGA8J GOLGA8K GOLGA8Q GOLM1 GP9 GPBP1 GPHN GPHRB GPR137 GPR146 GPR153 GPRASP2 GPRASP3 GPSM2 GPX4 GRAMD1B GRAMD4 GRAP GRAPL GRK4 GRSF1 GSDMD GSK3B GSS GSTM1 GSTM2 GSTM3 GSTP1 GTF2H2C GTF2IRD2 GTF3C2 GTPBP8 GTSF1 GUF1 GXYLT1 GYG2 GYPC GZMA H1-4 H1-5 H2AC16 H2AC25 H2AC6 H2BC9 H3C1 H3C13 H3C3 H4C16 H4C8 H6PD HAAO HACE1 HACL2 HBB HCAR2 HCAR3 HCFC1R1 HCST HDAC5 HDAC9 HDDC2 HDGFL3 HDHD3 HEATR6 HEBP2 HECTD2 HELZ HERC3 HERC5 HES1 HEXIM1 HIPK1 HIPK2 HLA-DMA HLA-DMB HLA-DOA HLA-DOB HLA-DPB1 HLA-DQA1 HLA-DQA2 HLA-DQB1 HLA-DQB2 HLA-DRA HLA-DRB1 HLA-DRB5 HLX HMG20B HMGCR HMGCS1 HMOX1 HNMT HNRNPC HNRNPCL1 HNRNPDL HNRNPH1 HNRNPLL HNRNPU HNRNPUL2 HOMER2 HOXA1 HPGDS HS3ST3B1 HSBP1L1 HSCB HSD17B13 HSF5 HSPA13 HSPA1L HSPA2 HSPA4 HTR1F HTRA3 HUS1 HYAL3 IAH1 ICA1 IDH3B IDH3G IDUA IFFO1 IFI44 IFI44L IFI6 IFIH1 IFT57 IFT88 IFTAP IGF1R IGF2BP2 IGF2R IGFBP4 IGHMBP2 IGSF10 IGSF8 IKBKG IL10RA IL12A IL12RB2 IL17RE IL18 IL18BP IL18R1 IL1R1 IL20RB IL2RA IL33R IL3RA IL4R IL6ST ILDR2 IMPA1 IMPA2 INAFM1 INAFM2 ING1 INPP1 INPP5A INSL3 INTS1 INTS10 INTS2 IQSEC2 IRAK1 IRAK4 IRF1 IRF4 IRS2 ISCA2 ISG15 ISG20L2 ITGA2B ITGAL ITGAV ITGB4 ITGB5 ITSN1 IVNS1ABP JAK3 JCHAIN JDP2 JHY JMJD1C JMJD7 JMY JOSD2 JPT1 JSRP1 KANSL1 KATNIP KBTBD6 KBTBD7 KCNAB2 KCNC3 KCND1 KCNG2 KCNMB4 KCTD13 KDM4B KDM4C KDM5D KIF16B KIF26A KIF26B KIF27 KIF3C KIFAP3 KLC2 KLF16 KLF2 KLF4 KLF6 KLF8 KLHDC10 KLHDC7B KLHL20 KLRF1 KMT2A KMT5B KMT5C KRIT1 KRT73 KSR1 KXD1 LAMA5 LAMB2 LAMC1 LAMTOR3 LAPTM5 LARP1B LAT2 LAX1 LBH LBR LCA5 LCMT1 LDLRAD4 LDOC1 LENG1 LENG9 LGALS12 LGALS2 LGALS3 LGALS3BP LGR4 LHFPL2 LHFPL6 LILRA1 LILRA3 LILRB1 LILRB2 LILRB4 LIMD2 LIN54 LIN7A LINS1 LIPT1 LLGL2 LMBR1 LMO7 LMTK3 LNPK LOXHD1 LOXL2 LPAR1 LPAR6 LPCAT2 LPIN1 LPL LRIG1 LRP1 LRP11 LRP6 LRP8 LRR1 LRRC3 LRRC37A LRRC37A2 LRRC37A3 LRRC4 LRRC42 LRRC58 LRRC75A LRRC8C LRRFIP1 LRRK1 LRWD1 LSG1 LSM1 LSM14B LTBP1 LTF LTN1 LURAP1 LY6G5C LY75 LY86 LYRM1 LYSMD2 LYSMD4 LZTR1 MACF1 MAFB MAGEF1 MAMDC4 MAML2 MAN1A1 MAN1B1 MAN2B1 MAP1A MAP3K13 MAP3K20 MAP3K7CL MAP3K8 MAP4K2 MAP7D3 MAPK14 MAPRE1 MARCKS MARCO MARF1 MARS2 MATCAP1 MBNL2 MBOAT1 MBOAT2 MBOAT7 MBTPS1 MCCC1 MCEMP1 MCM3AP MCM6 MCRIP2 MCRS1 MCTP2 MCTS1 MDFIC MDGA1 ME1 MED13 MED13L MED18 MED22 MED24 MED27 MED4 MED7 MERTK METTL16 MEX3A MFF MFGE8 MFHAS1 MFSD12 MGAT5 MGLL MGMT MGST1 MICAL1 MICALL1 MICU3 MIER2 MILR1 MIMS2 MINDY2 MINPP1 MIOS MLF1 MLLT10 MLLT3 MLNR MLXIP MMEL1 MMP15 MMP19 MMP24OS MOB2 MORC3 MPC1 MPHOSPH6 MPND MPP7 MPV17L MREG MRGBP MROH1 MRPL11 MRPL16 MRPL21 MRPL23 MRPL32 MRPL39 MRPL40 MRPL43 MRPL9 MRRF MRTFA MS4A2 MSC MSH3 MSL3B MSMO1 MSR1 MSS51 MT-ATP6 MT-ATP8 MT-CO1 MT-CO2 MT-ND1 MT-ND2 MT-ND4 MT-ND5 MT-ND6 MTA2 MTA3 MTERF1 MTFMT MTFP1 MTIF2 MTMR2 MTMR4 MTMR8 MTMR9 MTPN MTRF1 MTRR MTSS1 MTURN MTX3 MUC8 MVB12B MVK MXRA7 MYADM MYCBPAP MYDGF MYEF2 MYH10 MYL9 MYLK MYO1B MYO1D MYO7A MYOM1 MYSM1 MZB1 MZT2B NAAA NAALADL1 NADK2 NADSYN1 NAGLU NANP NANS NAPSA NAXD NBEA NBPF1 NBPF11 NCALD NCAM1 NCOA2 NCOA3 NDE1 NDN NDOR1 NDRG1 NDRG2 NDUFA12 NDUFA3 NDUFAF7 NDUFB10 NDUFB4 NDUFC2 NDUFS4 NDUFS5 NEB NECAB3 NECTIN1 NECTIN2 NEDD4L NEGR1 NEIL2 NENF NEO1 NEURL1 NFATC1 NFATC2IP NFATC3 NFE2L3 NFIA NFKBIL1 NFRKB NFXL1 NFYA NFYB NGRN NHERF1 NHLRC3 NHSL2 NHSL3 NIBAN2 NIBAN3 NINJ2 NIPA1 NIPBL NIPSNAP2 NKAP NKG7 NLGN2 NLRP2 NME1-NME2 NME8 NMUR1 NOL3 NOL4L NOL7 NONO NPAS1 NPC2 NPHP3 NPIPA1 NPIPA5 NPIPA7 NPIPB11 NPIPB15 NPLOC4 NPM2 NPTXR NR1D1 NR3C2 NRARP NRROS NRSN2 NRXN2 NSA2 NSD3 NSFL1C NSMCE2 NSMCE4A NSRP1 NT5DC3 NTAQ1 NTNG2 NTSR1 NUBP1 NUMBL NUP35 NUP88 OAF OAS3 OAT ODAD1 ODC1 OFD1 OGG1 OLFM4 OLIG1 ORAI2 ORC3 ORMDL1 OSBPL1A OSBPL3 OSBPL5 OSCAR OSCP1 OSGIN1 OTUD7B OTULINL OXR1 P2RX7 P2RY14 P2RY2 P4HA1 P4HTM PABIR1 PABIR2 PABPC1L PAF1 PAIP2 PAIP2B PALM PAM PAN3 PANX1 PARP11 PARP16 PARVG PATJ PAX8 PBDC1 PBX3 PC PCBD1 PCBP1 PCBP3 PCCA PCDHGB2 PCK2 PCNX1 PCNX2 PCOLCE PCOLCE2 PDCD5 PDE3B PDE9A PDGFC PDGFD PDGFRB PDPK1 PDPR PDS5B PDXK PDXP PDZD8 PEAK1 PELI2 PELO PER3 PEX11B PEX14 PEX19 PEX5 PEX6 PFDN1 PFKL PFKM PGAM5 PGAP1 PGAP6 PGRMC2 PHACTR2 PHACTR4 PHAF1 PHETA1 PHF6 PHIP PHKA2 PHLDB3 PHYH PIAS2 PID1 PIDD1 PIGC PIK3C3 PIK3CB PIK3R5 PIM1 PINLYP PIR PITPNM2 PITRM1 PKD1 PKIA PKIB PKNOX1 PLA2G6 PLA2G7 PLAC8L1 PLAU PLBD2 PLCB1 PLCL1 PLD4 PLEKHA4 PLEKHA8 PLEKHF1 PLEKHG2 PLEKHG3 PLEKHG4 PLEKHH3 PLGLB1 PLGRKT PLK2 PLPP1 PLXDC2 PLXNA2 PML PNOC PNPLA6 PNRC1 PNRC2 POLDIP3 POLM POLR1D POLR2I POLR2M PON2 PPA1 PPARGC1B PPIA PPIB PPID PPIL3 PPM1B PPP1R14B PPP1R16A PPP1R7 PPP2R5A PPP2R5E PPP3R1 PQBP1 PRAF2 PRCP PRDM15 PRDM4 PRDM8 PRDX1 PRG3 PRKCB PRKCE PRKCH PRKD3 PRKX PRMT2IP PRNP PROCR PROK2 PROS1 PRPF39 PRR14L PRSS21 PRUNE2 PSD3 PSMA2 PSMB6 PSMC4 PSMD4 PSMG3 PSPC1 PTBP3 PTGDR PTGER2 PTGER4 PTGES2 PTGES3L PTGFRN PTGR3 PTGS1 PTH2R PTK2 PTK2B PTPN12 PTPRE PTPRM PTPRS PTRHD1 PURA PVR PWP2 PWWP2A PXMP4 PXYLP1 PYGB QSER1 RAB11A RAB11FIP3 RAB21 RAB22A RAB27A RAB27B RAB33A RAB34 RAB38 RAB3GAP1 RAB3GAP2 RAB40C RAB4A RAB7A RAB9A RABGAP1L RABL3 RAD1 RALGAPA1 RALGAPB RALGPS1 RALGPS2 RALY RAMP1 RANBP10 RAP1B RAP2B RAPGEF6 RASGEF1A RASL10A RASL11A RAVER1 RBAK RBKS RBM17 RBM18 RBMX RCAN1 RCAN3 RCBTB1 RCN3 RDH13 RDH5 RENBP REPS2 RET RETREG1 RETREG2 REV1 REX1BD RFLNB RFNG RFTN1 RFX5 RFX8 RGP1 RGPD8 RGS1 RHNO1 RHOBTB3 RHOF RHOU RHPN1 RIC8A RIMKLB RIN1 RIOX2 RNASE1 RNASET2 RNF114 RNF121 RNF139 RNF187 RNF208 RNF213 RNF215 RNF217 ROCK1 RPL19 RPL6 RPL9 RPLP1 RPP14 RPS11 RPS12 RPS17 RPS28 RPS4Y1 RPS6KA5 RPS6KL1 RPSA2 RRAGA RRAS2 RRP7A RSAD2 RSKR RUBCNL RUFY3 RUNX1 RUNX2 RUSC1 RYBP S100A9 S100Z S1PR1 S1PR3 SACK1G SAFB SAFB2 SAMD11 SAMTOR SAP30L SARDH SARS2 SASH3 SAV1 SAYSD1 SCAF11 SCAMP4 SCARB2 SCD SCD5 SCFD1 SCFD2 SCGB3A1 SCHIP1 SCN1B SCNM1 SCNN1D SCRN1 SDCBP SDF2L1 SEC22A SEC61A2 SELENOM SELENOT SEMA4D SEMA4F SEMA6C SENP2 SENP3 SENP6 SERAC1 SERGEF SERPINB1 SERPINB6 SERPINE2 SERPINI1 SESN3 SETD2 SETD7 SETD9 SF3A1 SF3B4 SFMBT2 SFN SFSWAP SFXN5 SGMS1 SGPL1 SGPP1 SH2D1A SH3BGRL2 SH3BP1 SH3BP4 SH3BP5 SH3GL1 SH3TC1 SHLD2 SIGLEC1 SIGLEC10 SIGLEC12 SIGLEC16 SIK3 SIMC1 SIN3B SIRAL2 SIX5 SKIDA1 SLAIN1 SLC10A3 SLC12A2 SLC12A7 SLC16A7 SLC16A9 SLC17A5 SLC18A2 SLC19A2 SLC22A15 SLC24A3 SLC25A25 SLC25A30 SLC25A42 SLC25A6 SLC26A6 SLC27A4 SLC28A3 SLC2A4RG SLC2A5 SLC2A8 SLC35A3 SLC35D1 SLC35D4 SLC35F2 SLC36A4 SLC38A1 SLC38A7 SLC39A13 SLC39A4 SLC39A6 SLC49A3 SLC4A2 SLC60A2 SLC61A1 SLC7A6 SLC7A6OS SLC7A7 SLC7A8 SLFN11 SLFN12 SLFN13 SLITRK4 SLTM SMAD1 SMAD2 SMAD5 SMAD6 SMAD7 SMAP1 SMARCD2 SMC3 SMC4 SMIM10 SMIM15 SMIM8 SMKR1 SMO SMPD2 SMPD3 SMPDL3A SMU1 SMYD2 SNAPC1 SNAPC5 SNX12 SNX16 SNX25 SNX29 SNX32 SNX4 SNX6 SNX8 SOCS1 SOCS2 SOCS4 SOX13 SOX15 SOX18 SP1 SP140 SP140L SP4 SPAST SPATA20 SPATC1L SPICE1 SPIN4 SPINK2 SPINT1 SPIRE1 SPP1 SPPL3 SPRED1 SPRING1 SPRY1 SPRY2 SPTAN1 SPTLC3 SRF SRI SRP14 SRRT SRSF10 SRSF8 SS18L2 SSB SSH2 SSU72 ST14 ST3GAL5 ST7 ST7L ST8SIA4 STAC3 STAG1 STAG2 STAG3 STARD10 STARD3NL STARD8 STAT1 STEAP3 STIM1 STK39 STON1 STON2 STRN STX3 STX8 STYXL1 SUCLG2 SUDS3 SULF2 SULT1A1 SULT1C4 SUMO2 SUN1 SUPT4H1 SURF1 SUSD1 SUSD3 SUZ12 SV2A SWAP70 SWI5 SYCP2 SYNGR1 SYPL1 SYTL1 SYVN1 TACO1 TAF15 TAF1C TAF6 TAF6L TAGAP TAGLN TARS3 TAS1R3 TAS2R20 TATDN2 TAX1BP1 TAX1BP3 TBC1D16 TBC1D17 TBC1D20 TBC1D22B TBC1D8 TBCB TBP TBXAS1 TCEAL3 TCEAL4 TCEANC TCF12 TCF4 TCFL5 TCN2 TDRD3 TDRD9 TEFM TESC TESK1 TET2 TEX261 TGFB1I1 TGFBR1 TGM1 TGM2 THAP2 THAP4 THAP9 THBS1 THBS3 THBS4 THEM4 THG1L THOC3 THOC5 THRA TIMM10B TIMM23B TIMP3 TIPE1 TLCD3A TLK1 TM2D2 TM2D3 TM4SF1 TMC6 TMED8 TMEM106B TMEM11 TMEM121 TMEM131L TMEM135 TMEM150B TMEM160 TMEM164 TMEM167A TMEM176A TMEM176B TMEM185A TMEM185B TMEM238 TMEM256 TMEM263 TMEM273 TMEM38B TMEM51 TMEM52B TMEM64 TMEM86A TMEM8B TMEM91 TMF1 TMOD2 TMPRSS9 TMSB4X TMTC2 TMTC3 TNF TNFRSF10A TNFRSF10B TNFRSF11A TNFRSF14 TNFRSF21 TNFRSF9 TNFSF8 TNNC2 TNNI2 TNPO1 TNRC6C TNS1 TOGARAM2 TOM1L2 TOMM22 TOP1MT TOP3B TOX4 TP53I3 TP53RK TPD52 TPPP TPST1 TRAF1 TRAF3 TRAK1 TRAK2 TRAM2 TRAPPC5 TRAPPC9 TRIM16 TRIM33 TRIM41 TRIM46 TRIM47 TRIM71 TRIM8 TRIO TRIOBP TRIP10 TRIT1 TRMT10C TRMT2B TRMT5 TRMT6 TRO TRRAP TSEN34 TSKS TSNARE1 TSPAN14 TSPAN18 TSPAN4 TSPYL1 TSPYL5 TSTD1 TTBK2 TTC12 TTC14 TTC21B TTC23 TTC28 TTC31 TTC8 TTC9 TTI2 TTN TTPAL TTYH2 TUBA4A TUBG2 TUBGCP2 TUBGCP3 TULP3 TULP4 TUSC1 TUSC2 TVP23C TXNIP TXNL4B UBALD1 UBB UBE2A UBE2I UBE2M UBE2S UBOX5 UBP1 UBR3 UBXN1 UBXN10 UBXN4 UCP2 UGGT2 UGT3A2 UHMK1 ULBP3 ULK2 UNC13B UNC50 UQCC1 UQCC4 UQCC5 URGCP USF2 USP1 USP21 USP25 USP31 USP34 USP43 USP45 USP46 USP53 UTF1 UTP14A UTY VAMP3 VAMP7 VARS2 VAV2 VDAC1 VEGFA VENTX VEZF1 VHL VMO1 VPS11 VPS13A VPS13B VPS16 VPS54 VRK2 VSIG10L VSIG4 VTI1B VWA8 WAPL WASHC2A WDR74 WEE1 WIPI1 WNK1 WWC2 WWC3 XPC XPNPEP3 XRCC6 XRRA1 XXYLT1 YBX3 YES1 YJU2B YME1L1 YRDC YTHDF1 ZBED6 ZBTB22 ZBTB3 ZBTB40 ZBTB42 ZBTB44 ZC3H18 ZCCHC10 ZCCHC24 ZCCHC3 ZCWPW1 ZEB1 ZEB2 ZFAND2B ZFAND3 ZFAND5 ZFAT ZFC3H1 ZFHX3 ZFP28 ZFP3 ZFP30 ZFP36L2 ZFP69B ZFP82 ZFR ZFTA ZFTRAF1 ZFY ZFYVE19 ZFYVE26 ZFYVE28 ZFYVE9 ZMIZ2 ZNF100 ZNF106 ZNF124 ZNF135 ZNF142 ZNF154 ZNF160 ZNF174 ZNF184 ZNF197 ZNF211 ZNF232 ZNF253 ZNF256 ZNF257 ZNF266 ZNF274 ZNF275 ZNF286A ZNF324 ZNF33A ZNF347 ZNF384 ZNF385A ZNF391 ZNF398 ZNF418 ZNF43 ZNF439 ZNF441 ZNF442 ZNF444 ZNF468 ZNF469 ZNF486 ZNF501 ZNF502 ZNF506 ZNF513 ZNF516 ZNF517 ZNF518B ZNF525 ZNF555 ZNF568 ZNF569 ZNF57 ZNF589 ZNF595 ZNF600 ZNF619 ZNF624 ZNF667 ZNF677 ZNF682 ZNF688 ZNF689 ZNF704 ZNF706 ZNF711 ZNF714 ZNF717 ZNF718 ZNF721 ZNF75A ZNF770 ZNF773 ZNF827 ZNF841 ZNF844 ZNF845 ZNF846 ZNF850 ZNF875 ZNF880 ZNF90 ZNF91 ZSCAN12 ZSWIM8 ZYG11B ZZEF1
